Paper: PMC9297641 (part 38 of 92)
Source: Rummagene, which extracts columns of genes from supplementary tables. Genes are given as human symbols even where the study used another organism, and not in the table's order.

Column: 12920_2022_1306_MOESM3_ESM.xlsx-GO_gene_sets_used_in_the_GSEA-Unnamed_90
Caption: Additional file 3. GO and KEGG gene sets used in the GSEA
Genes (1468): VPS25, GAL3ST3, DNAH17, RBPJ, SYK, NFKBIA, KCNJ10, TSC2, EHD3, DLL1, MAP3K7, APOBEC3B, CDC6, HEY2, RPS27A, RBBP8, GUSB, CD274, BMP2, PEX12, LGALS13, WDR19, PTPRS, NCAPG2, LARP7, PSAT1, EIF2AK3, GPI, SCN1B, COG5, ATRX, INPP4A, SLC25A11, PSMC1, DRC9, GRIN2B, SIN3A, RGS1, ITGA2B, GNAI2, AIF1, PICK1, RPL28, TRAF2, NDUFV2, RAI14, BMPR1A, COL13A1, KRTAP9-4, XPO5, ZBTB20, FOXH1, ASL, HGS, VEGFB, CLPB, EPHB6, AK2, PSMA5, NFKBIZ, IL12A, AGL, PLCG2, USP33, MFAP5, PCBD2, TSG101, WDR1, CALM3, SHH, NTNG1, SMO, LGALS1, MID2, KIDINS220, RIF1, NPC1, OR2V2, GHSR, RBM8A, MED4, AXIN1, CANT1, KCTD5, PDE8B, SPAG1, SLC39A12, SNX13, ALK, STAT2, FADS2, LRP6, PIGS, C3, SYNJ2BP, SLC22A4, RPS26, POLD1, SLCO4C1, GOSR2, SIRT1, COL1A2, MEN1, PDXP, CCKAR, PEX14, TWIST1, RPL27, IL12RB1, SHMT2, NIN, FBXO4, WDR73, PKD2, RORA, CHD7, PQBP1, EP300, KLF7, BCL9, IQSEC2, ABCA7, SERPINE2, HLA-B, VPS13A, BBS2, ABCA2, MUC20, DGAT2, PRKCQ, TNXB, SERPINA4, BBS12, SCRIB, PKN1, ABLIM3, PSMB7, PKIB, NCR3, OAS3, B3GAT3, MDK, CAT, LGALS9, P2RX7, XRCC4, MRPS15, MEF2C, PDE6D, WT1, HOXA4, LIMS1, NEK2, CYB5R1, LRRC8A, NAGLU, RETN, ZNF141, DNAJB13, FGR, MYADM, HSD17B12, PRLR, RPL26, ACACA, WNT7A, MYD88, TTK, CAND1, RPL30, SMPD3, NF2, NIPBL, NBN, CLCN7, DOCK9, ANAPC1, SEMA4A, SLC16A2, TAPBP, STX11, CYP11A1, RPL10, MORC4, TGFB1, SH3GL1, SRP68, COL18A1, TNKS, CORO1B, IFIH1, FRZB, LMNA, CCR1, KRT18, PDHX, HBB, TTN, FCGR2B, BRMS1, DUSP23, PFKFB2, PPM1B, LBP, AFF2, PPBP, PFKFB3, KNDC1, WNT10B, NME2, PCYT1B, PTPN2, OTUB2, CAMTA1, PIN1, SYT17, LFNG, ICOS, RAB4A, FGF21, LDHA, PDE6A, SET, PSEN1, USP8, SSPN, ARHGEF11, RAB11A, BAG3, PER1, GPC4, SLC25A24, HOXA6, DBF4B, CUL5, TNIK, SULF1, UBQLN1, CYP26C1, RAD51C, SMOC1, CITED2, DAPK2, TMEM67, EFNB1, LPIN2, TCF12, B3GALNT2, BRCA1, RIN2, STAMBP, NCF4, STK4, GNAI1, TRAIP, EPHA4, FOXK1, PPP1CA, DAXX, NDUFS2, MRPL37, PKD1, KRT26, LAPTM5, GNPTAB, PNKD, TRPS1, DKK3, SGPL1, BRSK2, NFE2L2, PRKAG2, PLEKHA1, CALB1, PEX3, DPH1, CD74, SCN3A, NUP62, PRKCH, PDE6B, G6PC3, MTMR14, EIF1AY, CTNNB1, CPEB3, CLDN16, RAC3, TULP3, HIF1AN, RB1, ALKBH3, GALT, BAG4, MTNR1B, UNC119, FXYD7, NOVA2, PLCL1, USP5, PSAP, ITLN1, MAPT, RDH5, EIF4E, RNF6, AQP2, CCL5, PKLR, NOS3, EIF5A, HHIP, FZD2, TNFAIP3, EFHC1, RPS7, ARX, HLA-DRB1, HSPB1, PCGF1, PIK3C2A, PAK2, IL10, GRK5, VPS33B, EDARADD, STXBP1, SMAD6, SAA1, ABCA1, POLE3, UBTF, SLC16A3, AJAP1, ITGB1BP1, MYC, KLHL9, MED12, ARHGDIA, SCNN1A, ATP6V1A, PTPN11, NSF, HSPA5, NRP1, TBC1D1, ICOSLG, TP53BP2, SRR, RYR2, RELA, DCC, TGFBR2, RIPK1, TMBIM1, F2RL1, BBS1, ARL3, GAA, MTDH, MAD2L2, SMARCAL1, HK1, MAPK13, BLM, NDEL1, GSN, PRKCD, SLC8A1, ERBB4, GTF2E1, SLC7A8, SMN2, WRNIP1, FGF9, RRM2B, FASLG, TRIP13, ATG3, UBE3B, AHI1, KCNB1, RAB3GAP1, PRDM15, B4GALT1, RAB11FIP5, CDKN2C, TNF, SORL1, RERE, MYH7, YWHAE, HDAC9, GMNN, SATB2, PRX, NPR1, SPRY4, GRB14, SH3YL1, EXOSC5, ZFAND6, SAR1A, MC1R, PYCARD, SNX6, DHCR7, NPTN, ARID1A, POP5, ARHGAP26, GAS1, ACP1, SLC11A2, PTGFRN, SDHA, TRHR, PERP, NR1D2, MEFV, NOTCH1, FGFR3, SEH1L, PSMD9, IGFBP3, AGXT, LARP6, PPM1F, NCK1, TNNT3, LDLR, TPP1, TEAD2, KCNK5, HDAC6, PMS2, GRIPAP1, GABRD, VDAC3, SLC24A1, VCP, NSUN4, PRC1, ATP12A, ATAD3A, CD4, SLC9A1, NUP88, MACF1, DIXDC1, CD63, GPC2, ARC, FKBP14, CKLF, HKDC1, DDX3X, IL18, PDHB, RNF167, PSMB4, RAB8B, GBP1, POLG, GREM1, SLC38A1, RUFY3, NFIX, PCK2, TARDBP, PMAIP1, KPNA3, RBM10, GLI3, TNC, PPP3CB, UCN, CBS, ITGAV, PDCD5, EZH2, PAFAH1B2, HNF4A, UTP20, MTRR, LMBR1, RPL27A, RAB28, MED25, MMAA, NUP153, CACNA1H, RP1L1, SMS, MIA3, MGAT5, STK17B, BNIP1, PFN4, HINT1, SCD, GSTO1, ITSN1, PROK2, CLEC7A, VIM, SOAT2, PRKD2, CAMK2D, DYNC2H1, OXSM, TIAM2, AURKA, GDI2, GOT1, ALCAM, LEMD2, HLA-A, RAB11FIP2, DPF2, OPA1, CAV3, PRKAG1, C1GALT1C1, FBXW7, SLC9A2, CHEK2, ANGPT2, GALNT17, ARL2BP, PEPD, KCNG2, IGFBP6, MAX, STAT5B, PEX10, LGALS8, VEPH1, CRTC1, FANCE, GAPDH, PDE4D, ALB, HYAL2, GCKR, IMPG2, STAT5A, FGF19, LBR, SPOP, CXCR4, RXRB, RAB3A, FKBP1B, RPS28, NCK2, CDK5R1, ANK3, BLOC1S1, CDH15, CASP3, HSPD1, CYP2W1, NAPB, BUB1B, NONO, PDZK1, SLIT2, SRF, TUBB2B, GCG, PIK3C3, WDR35, LPL, SLC16A5, SELPLG, DKC1, FBXO31, KDR, GFM2, ULK1, KIF13A, ENY2, PIK3CA, UBE3A, CNKSR2, GPX7, NTRK1, GZMM, ACVR1, TIE1, COX15, NEK1, APAF1, LIMK1, EPB41L1, WWOX, ZZEF1, HCRTR2, AFTPH, MUC1, VPS18, THBS1, IL18R1, HMGA1, CCDC13, RAB21, RPS20, DYNC1LI1, MAF, ABCB7, ERCC2, PPP2R2D, INS, ACTB, GABRA5, BUB1, MDH2, ENO1, GEMIN5, ABL1, ICAM1, NMI, OCIAD1, MTHFR, MRPL36, WDR7, BPI, GLI1, POLR3A, EXOSC8, MAPK8IP2, KCNK9, LETM1, RNF5, SYNE2, EIF4EBP2, KCNJ2, MARK2, RNASEH1, F7, EFEMP2, D2HGDH, SYTL4, CACNA1I, SAV1, HSP90AB1, PLA2G6, MMP21, BMAL1, NFKB1, ENPP3, NANOS3, XPR1, MRPS22, SH3PXD2B, LRP1, CHST3, LARS2, PKHD1, OTUD5, TREM2, ATF5, FOXF1, TRIAP1, GLA, CD28, HOXD3, GATA3, PLP1, DNAJB6, ISL1, RAD21, ITGB2, BDKRB1, PDSS1, APEX1, PSMD13, LYN, NRAS, RALB, ESR1, EHMT1, PTK2, IL1B, PIAS2, NGLY1, IMPDH1, MDM4, POMT1, SMARCD1, PHLDA2, PPP2CA, SEC24D, UNG, UBE2T, CHRNG, RAP2C, TRIO, NFIA, PLEK, DCHS1, TJAP1, GBA1, PCCB, KPNA1, ASAH1, DRC4, OPRM1, FDFT1, DPT, DYNLT1, WDR70, NF1, PIGA, PEX1, TRPV4, RPS24, PKP1, ATXN2, MAGEF1, CYB5R4, SDHB, GPR160, AZGP1, SCARB2, CD40LG, VIP, MMP25, HIVEP2, GCHFR, HLA-DQB1, DNAH5, CBL, CUL7, OSGEP, PPARD, CASK, PARD3, IL6ST, MAP2K4, CHRNE, MYB, HDAC4, FHIT, TKT, CASP2, CDC25A, SPPL2A, ALOXE3, ITGA6, ZC3H8, AQP7, UBE2Z, EPAS1, NRG1, POMT2, STS, DLST, SKIC8, PSD3, PDXK, HRAS, NDUFS7, TYROBP, SLC1A2, MAB21L1, POLE, PIK3CG, NDUFA13, KPNB1, TRAK2, PPP1R10, XAB2, HTRA2, PDHA1, ERRFI1, IFT20, INPP5B, ARIH1, DDOST, TMEM98, IL6R, TAL1, ANXA1, NUP210, COG1, TERT, HSD17B4, EXOSC3, RHOQ, GAD1, RUSC2, TBL1XR1, SLC6A2, EPHB2, MSH2, HYOU1, NDUFA9, KRAS, TPR, SCO2, PTPN22, STK3, CCL3, NCSTN, MBD4, ROCK1, ENTPD5, UBR2, RASSF7, IGLL1, PDE6G, C3AR1, GPR179, ARV1, KALRN, MSH5, BECN1, LYST, LLGL1, FCN2, PSMD7, OXSR1, KRT17, TNFRSF1B, HAT1, FKBP10, ANKRD26, MCM7, KCNE1, PSMD1, ALG8, BCR, BMF, ERCC8, SDHD, ARRB2, RPS6, SACS, FRG1, CACNA1A, FASTKD2, HERC1, PSMA1, ABCD2, HAP1, COG8, MCPH1, NRG2, RUSC1, SLC6A9, SMARCA5, SIAH1, SNX10, MYBPC3, SLC25A22, SMN1, C5, GNAS, POFUT3, PCBD1, IGF1R, LZTR1, ATP2A1, L1CAM, FH, GDF3, HMGB1, MAP2, DUSP22, GPAM, KCTD14, DLGAP4, MORC2, PRF1, AFG3L2, LILRA5, MCM4, SOX18, P2RX1, ANKRD13D, EREG, EIF2AK4, MOCS1, HK2, DDIT4, CEP164, RNF135, CBFA2T3, PAX1, PIGY, RSPO3, DVL1, ODC1, PTX3, ARNT, SLC5A5, CCNB1, RHEB, GATA1, PSMD4, CDC14A, RHOC, GPS2, IFT52, SNCA, CDC42EP4, BACE1, SLC25A12, ASCL2, RPS27L, UQCRH, ADAMTSL2, PRKCE, LRP5, SHOX2, DNM2, CDK8, STEAP3, MTHFD1, CRTAP, RAD51, SMARCB1, OR56B4, KIF1C, E2F2, ABCA4, APP, POLR2L, OPN3, GRN, KRIT1, NDE1, HES6, UACA, IRGM, ACSL5, PLCH2, C4A, RPL13, PRDX2, AZU1, HNMT, BMPR2, TRAK1, AGTR2, SLC35D1, DYRK4, ACTA2, MBP, CUZD1, CASQ1, GAS2L3, CEBPA, RRAS, IRF6, HMBS, CAMK1D, PPP3CA, ARL6IP1, HOXD13, THUMPD1, FAM3B, SEMA5A, ABHD5, SLC18A2, SMAD4, CLDN19, PARP14, PCDHGB2, GBE1, KIF7, EVC2, PSMD6, MAP1B, RAB34, ABCE1, UBE2Q1, SLC39A7, NUP107, RPS19, SPIB, LMO4, VANGL2, FLNA, SEMA5B, NR4A2, PLOD1, KIF23, BAD, SMARCA2, BCAR3, CTBP2, TUBGCP6, CNOT6L, HMX2, FGF1, NEFL, TRIM54, SPG7, GALC, SLC25A1, EML4, AIFM1, IL4, PSME1, CAMK2B, SLC2A3, ALOX15, GTPBP1, PSMC4, TXN2, EIF2S1, BRCA2, AKT1, RTN4, SLC6A4, GRIK5, PTK2B, MRPL21, SRC, RAB18, PSMB9, SIM1, HSPG2, ANKRD11, PIK3R1, IGHMBP2, CFB, RGR, CHMP6, ALDOB, GGA2, MKRN3, P4HB, NR0B1, SRY, ATP7A, PAK1, OGT, ACACB, GUCY2F, SEC23B, FAH, COL6A2, ITGA4, IFNA16, FHL3, TLR9, BRAF, HCCS, NFKB2, TMEM9, DHX37, AHR, TNFRSF17, GP1BB, PDGFB, FLCN, GPC1, ATP6V1F, ZC3H12A, GNPAT, ANXA3, DOCK8, UGP2, RPS17, HLCS, AP4B1, DCUN1D1, FOXC1, FZD5, LRRC8E, PASK, EME2, DBNL, ZNF703, ELK4, KCNH2, CANX, TNFSF13, CERKL, CCDC57, BST1, RPGR, IFI16, SIRT2, ELN, CARF, PSMD12, LGALS12, PLXNB1, HIF1A, KCNAB2, RAN, GYG1, JAK2, RASA3, OR52K1, BAG5, MIER1, CAPZA1, PRRT2, FTO, BFSP2, FEN1, TLR3, HPN, MXD1, SMC3, CFLAR, UGDH, RPL36A, PYGO2, COX10, SERAC1, BRIP1, GAS6, FANCG, SESN2, TRAF3, AHCY, IL23A, CAMK2N1, CYC1, HSPA1A, TRPM4, ALMS1, THRA, ARHGEF9, GJB1, TRIP11, FAT4, MRAS, ACAD9, CYFIP2, RAB5A, CCR2, BAX, CTBP1, UBC, PAK3, PRKRA, IQCB1, RPS15A, TIMM10, ITPR1, PARN, TOR1A, STX8, PATZ1, TSPAN13, CAV1, OR4C13, TTYH2, ZDHHC21, EIF2S3, ACADVL, SPTBN2, MAP2K1, RIMS3, RAC1, HLA-DPA1, NKX3-1, SUCLG1, LAX1, WNT10A, MEGF8, RASSF5, MCM3AP, LDHC, RPS6KA5, NOTCH2, METAP1, DNALI1, UCP2, PF4, PTPRC, MYO1A, BMP2K, TRAF6, CDH23, POU4F1, JPH4, SMAD3, DHRS3, NDRG2, SRP9, FOXJ1, COMT, PSMD3, TRIM32, SPRED1, SUV39H2, RPS12, MT1X, SYMPK, RAB30, CD1E, ZDHHC17, TSNAX, RTN2, PPP3R1, ATP6V0D1, MRPS2, NPM1, EIF4G2, BAMBI, TFRC, MMD, PDGFRB, COL11A2, SNW1, LAMB2, PSMC6, RPL29, TLR4, STX16, NOG, FIS1, PPFIA1, HGF, ESR2, PIGB, ERCC4, TNFRSF4, KCNG1, ATP1A1, TNNI3, OR8D2, CDKN2B, RFWD3, CD96, TGM3, BAZ1B, GATA2, RAB12, AIP, MAP4K4, IL15, PRIM1, C12orf57, TNFSF18, FUS, PLA2G4A, VPS33A, KIT, CTR9, MN1, ANAPC11, ZIC2, ABCC6, GSR, LCMT1, NUP54, CCND2, PLCE1, PPP1R11, HEG1, TMEM108, ITGB3, CUL4B, FANCA, PPAT, WIPF1, ENSA, GLRX5, MAPK1, B4GALT7, RAD17, MRPL11, ENPP1, LTBP4, MTM1, RBMX, TBC1D7, PDGFA, MKS1, TAF1, COL5A1, MLX, ARF6, WDR33, OPRL1, EPHA1, PITX2, PINK1, DSG4, SLC38A2, RNF180, SLC39A4, HADHA, MUSK, HTRA4, MTA3, MESP2, FGA, TUBB, TBX21, KCNA1, NR1H4, ATIC, ELOVL4, CSPP1, CEP290, SPARC, POU2AF1, TREX1, TAOK1, MECP2, THSD4, MTMR2, AKR1D1, TEC, EXOC4, SLC30A10, MPZ, EVI2B, BANF1, DAAM2, MLYCD, MIF, ACTR5, TNRC6B, MSH3, PLCB4, OR2W3, OFD1, MKKS, GCLC, PPP2R2B, CD3E, DOC2A, EGR1, ERBB2, CCR6, PIGV, F13A1, FLNB, NTNG2, JUP, VASP, RNF170, PLD1, GRB2, GTF2F1, ARG1, PLA2G10, PIK3CB, SLC6A6, GALNS, BFAR, OSTM1, DDHD2, ATP1B3, GPKOW, SCARB1, GPC5, WEE1, DMPK, CXCL12, NXN, FGF2, DNAI2, CEACAM1, WNT3, CD81, RASGRP1, TWSG1, PLK1, SOX4, MAP2K2, BBS9, DAZ2, PEX13, AMDHD2, CD59, MADD, PLS3, RFT1, MBTPS2, EDN1, PMM2, DNAJB1, STK11, ZP1, LOXL3, PSMD5, SLC35A2, ERCC1, PSME4, SFXN3, STXBP6, CDKL5, TBX3, PTPN18, CYP4F11, PSEN2, CCL8, SFRP1, GSK3A, VIL1, TYRO3, HESX1, CPAMD8, SKIC2, HMOX2, PCDH17, IL6, SIRT5, YOD1, LEP, LRRTM2, ATP13A2, IRF7, MAML1, TAF4B, MRPL40, NUPR1, PLEKHM2, GABRB3, BTG2, CABP4, GFI1, LAMP2, HMGA2, IRAK1, TEK, PLVAP, TCF20, PARD6A, TMEM39B, AARSD1, PACS1, ACE2, MINK1, WRN, PTEN, SUCNR1, ALDH1A1, FXYD2, CRKL, CFTR, OGFOD2, TGFB3, ELOVL7, CCDC47, PTPN6, PKN3, GJB3, TRIM37, CASP8, IGF1, DYNC2LI1, THOC1, SHANK3, FYCO1, GPT, CD86, PPARG, ITGB1, CUL4A, LALBA, WNT2B, FOXE3, GAK, TSLP

Column: 12920_2022_1306_MOESM3_ESM.xlsx-GO_gene_sets_used_in_the_GSEA-Unnamed_91
Caption: Additional file 3. GO and KEGG gene sets used in the GSEA
Genes (1433): MSH2, KRT9, SDHA, AHR, KIFC2, MYH3, OFD1, YEATS4, FANCD2, ADAMTSL2, PSRC1, SAFB2, CUL4A, PRELID1, WDFY3, SFPQ, DTNA, TRIP11, PRKDC, KCNQ2, IL2RA, PSMD7, ELP3, LDOC1, ATP10A, HPD, PINX1, AK2, SETDB2, GABRA6, TOMM20, PTPN11, CHRNE, UCP1, HTR3D, TCOF1, NUP214, PSAP, TFEB, VCAM1, VAMP8, HLA-DOA, SCOC, SLC38A2, FOXP3, TRPM4, MDM2, NCAPG2, RPS6KC1, KCNJ5, PRDM14, WNT7A, NOVA2, LIN7B, CASP9, CYP4F12, INS, QTRT1, ATP1A4, SPIRE1, CAV2, NAGLU, MUC1, UNC119, INVS, PPWD1, SLC1A2, TNFSF8, CD40LG, PCYT1A, KCNB1, PLD1, STAT3, RAD21, JAM2, PHIP, NF1, LATS1, STIL, FGF2, NPPA, IGFBP5, TPCN1, SSH1, B3GAT3, CDC23, YARS2, COL13A1, PEX7, ATM, CPEB4, SYK, MYB, STX11, FOXC2, CLDN19, RAB5A, TBC1D1, RUNX1, RPL27, GJB3, RTTN, ENTPD4, LRP8, EREG, EXOSC5, TRAF3, SMN2, WDR1, PHOX2B, PAK3, INSC, EHD2, SLC39A12, NUP37, S100A12, CPSF2, GPC4, STX7, RASGRF1, NDUFS4, ENPP2, BIN1, KCNJ1, MYL7, DYNC2LI1, SHROOM4, IFNA21, CBX5, CHRNA9, ANKRD11, AMACR, BAP1, LIPH, ITPR1, BECN1, BUB3, SEC24D, TNKS, FLCN, ZNF81, CTTN, CCL13, TUBB, SFRP1, NDUFV1, FEN1, SCG3, IL18, S100A4, LHX1, LY96, UBE2D3, GNAI3, TMPO, IRS2, PDPR, AURKB, GCLM, RAB11FIP2, CHMP1B, PIGQ, PRKCI, DDX59, PAX2, RNASEH1, SEMA5A, WNT6, IBSP, CHRNG, RASGRP1, LSG1, SMAD3, RPL35A, DNM3, OTX2, HSD11B1, EDNRB, HGF, ACP2, EIF2AK2, NCAM1, NCOA1, SLC4A5, KCNJ13, GLA, CD244, FLT4, PKHD1, NADSYN1, FFAR2, SNX10, DRG1, AKT1, APOA1, RUFY3, PSMF1, LGALS8, GAPDH, AIRE, PORCN, SDCBP, PDPK1, HLA-B, GHSR, CDKN2C, PDE6G, RBM10, TRH, TEK, VILL, RPS28, PRRT2, MAP1B, PSMC5, WNT1, STRN, IDS, KIF1C, LGALS9, STX17, MAP2K2, GOLGA2, RASD2, ARL3, RASSF2, NCK1, CAV3, TNF, IFT88, STAR, SOD1, FLNA, ATP2A1, ALS2, CDC42EP4, GDF15, PARS2, TIMP1, RAB3B, PRKCQ, IGF1, EXT2, AP3B1, PRTN3, HHIP, IFI27, PDXP, RNF13, KCNH2, STEAP4, MED12, GRB10, ZBTB16, TNIP3, LDLR, CHMP4A, PRKD2, DERA, PDCD5, LIMK1, MEFV, PIK3R2, RIT1, PCNA, C5AR1, CORO1C, PNPLA2, MMP1, SKIC8, KIF22, HCLS1, UMOD, SREBF2, FGB, SERPINB5, CRIPT, SH3GL2, LRRC8A, MYC, SEMA5B, PSME1, TAOK1, IL15, PSMD12, LCOR, PIGL, ARHGEF5, GPR179, CASP3, HDAC8, MIF, NOTCH2, TOLLIP, TOP1, SOCS5, BBS4, DAG1, GML, NUMB, RPL15, SPRY4, SREBF1, HMGA1, ASPSCR1, WDR35, EEF2, IKZF3, POLR1C, EXPH5, ERCC8, BDNF, MTAP, VCP, TJP2, ERAS, ARG2, IL6, GPX4, EPHB2, NEK2, PINK1, PRKG1, CLPX, CHEK2, ACADS, SIN3A, ITPKA, PPP1CB, CD36, PIM1, LMO4, TUBB3, MAPK1, ACSL6, SOCS6, TUBG1, ALG11, PSMB4, PAFAH1B3, MRPL9, TMPRSS3, FXYD6, NFKB2, PDK1, ATG16L2, MSH6, LCTL, STX16, PKIB, CYP26B1, TUFT1, DEGS1, IL12A, DNAL1, LRP1, FXN, MAPT, AGRN, WNT11, GRIA3, PRX, TCF15, TRAF6, CLCC1, DOCK2, SGSH, SLC8A1, SLC67A1, CD2AP, CPAP, TWIST1, GOLGA4, KLF15, COL6A2, ZFP36L1, ADAM17, THBD, MGST1, DNM1L, MTHFD1L, TIFAB, BCL11B, DGKE, AKTIP, HECTD1, PPM1D, DNAH1, TAF13, NCF1, CD3E, ANAPC2, OTUB1, SMAD5, POLR3A, DKC1, MEN1, SHANK3, TMOD3, CALM1, TRPV4, DNAJC6, SLC17A5, KCNH4, NR2E1, PEX10, PLEKHA1, ALG6, NHERF1, DNASE1, ALKBH4, GDF9, KIF11, SLC25A11, FURIN, TRIO, PRCP, WT1, GSTP1, PEX19, BARD1, ACTR10, NNT, PSMD8, ALG5, CRTAP, AHCY, SLPI, GPC3, ALG2, RPS7, LCK, B4GALT7, ATIC, IDE, AAK1, HSPA5, SGPP1, PTPRN, ITSN1, CD38, CD207, SVIL, GBA1, SORL1, ANGPTL6, STOM, ACAT1, PIGS, MYLK2, ZNF451, KCNA3, RIN2, SPTLC1, ABCA4, FASTKD2, POMT1, CALCOCO1, FCGR2A, XPC, CACNA1H, PRKAG2, ARFIP1, GTSE1, RNF31, CYP1B1, TYROBP, RFXANK, BAD, PYCARD, NLGN1, DYNLT3, OR6C6, FLI1, ITGA4, SH3PXD2B, DHCR24, EHMT1, SYNE2, RBM8A, POLE, ANAPC1, RPLP0, KIF7, OR13C9, SCN4B, THAP1, MYO1C, KLF7, GYS1, KLC2, GDAP1, BAX, BAK1, GNG12, BIRC2, COL4A1, PLXND1, STS, AVP, PRDX1, HDAC1, IFT80, MAP2K1, GUCA1B, RPL5, MRPS11, ARHGEF9, ELAC2, SIRT7, WAC, NDUFA1, CUL4B, TTK, ERBB2, IMPACT, MRPL38, HSPB1, PTPN12, ACOT9, IL11RA, SMC3, PLA2G6, GHRL, NR1H2, MAPK3, CSPP1, PARP9, ABL1, MAP4, PIGC, SS18L2, GABRD, LOXL3, PCDHGB1, ANKRD28, RUFY2, MCM5, HTRA2, MAP3K11, FOXC1, CPT2, CD9, IFIH1, PLS3, FGF1, YME1L1, ELL3, OR4C12, PSMD13, TGFBR1, ORMDL3, NPPC, MCM8, SS18L1, NSD1, STEEP1, POLRMT, EXTL3, TBC1D7, FGFR3, NRG1, SSTR2, APOL1, IQSEC2, GPM6A, SPAST, COX7B, COL6A1, NIP7, GATA3, WDR73, ASH1L, IMPDH1, ALDH3A2, POLG, RNF180, NFIX, GNAT1, GAN, SP1, MYO18A, NUP107, NKD1, TMCO1, DPM3, DENND3, ITPKB, SHOC2, ANKRD27, CAMLG, GSK3B, NDUFB11, LTBP3, PSMD2, RIPK2, RAE1, PELI1, HLA-DRB1, ST7L, RPS21, BRCA2, POT1, VAMP1, METTL1, TFRC, DKK1, LMNA, CYP11B2, RAD51, ABCB7, RASA3, MAD2L1, CNOT1, PLXNB2, SLC9A3, STUB1, SNIP1, GRIK2, GPS2, DNAJC4, TINF2, NBN, HERC4, MTIF3, TRAF7, TMED9, RBL2, TRAF3IP2, STAT5B, TAF5L, CDKL5, PSMC2, PPM1E, IFNG, F9, SYT11, ESRRB, PKLR, PGAP1, ITGB3, MKKS, HSPA1B, PLP1, PRKAR1A, PITPNM1, TXN, NDUFA10, SCN1B, PRKCZ, BAG4, LIPC, SLC16A4, AMFR, ALDH2, PROKR2, ONECUT1, SLC35D3, MAP3K7, KRTAP12-2, MRPL34, RHOQ, HOXA2, IDH1, HLA-DRB3, ISL1, GUCY2D, TIPE3, CCDC28B, BSCL2, RRM2B, PHF1, BANK1, ADAM33, CCL5, CTLA4, PSMA1, KDR, FBXW5, DCTN4, ESPN, PAFAH1B1, FBXO2, ATP6V0A2, RAB11FIP4, TRIM32, CDC42, HLA-DMB, SEC23B, THOC5, FANCL, ELOVL5, OSTM1, SLC25A42, MAPK15, NRBF2, APIP, TIMM9, KLHL7, RAB23, SNTA1, CDT1, FKBP10, CFAP418, JAG1, FBXL12, HOXA7, ASAH1, MRPL44, CTSC, COPA, MYBL2, PSMC3IP, RAB27B, SYNE1, TICAM2, C1QA, CACNG5, ALDOB, RPL28, RASSF5, TRPV6, COL1A2, DHH, CDH1, GKAP1, S100A11, TGFBR3, PDZD11, EDN2, SRC, ITGA3, SOX18, KCNJ2, PKMYT1, FUS, VEGFA, P2RY12, SNAP23, IFT172, LSM2, HTRA1, MAF, PTTG1, HMGA2, COL2A1, ZIC2, LAMP3, STXBP1, RET, STXBP4, FANCE, BBS2, TNNI3K, RAB22A, MS4A1, E2F4, TSPAN12, ELOVL2, SETX, ITCH, HSF1, FYTTD1, ARFIP2, LEPR, ADAM15, PDGFRA, IL1B, PHF12, TAP1, FZD5, IL33R, RYR2, ANK3, ZBTB20, THG1L, QRSL1, CSDE1, TRIB2, PHF6, SURF1, PRKAA1, UBE2D4, NRP1, LRP6, MYF5, NAP1L2, SLC43A1, ONECUT2, THRAP3, ZNF41, STK11, LETM1, TSEN34, PIGA, ALDOA, MRAS, NUPR1, BRAF, TMEM14B, FAT4, COX6B1, ACSBG2, PTPRQ, SCO1, FKRP, SLC1A4, NUP98, TNFSF4, PRPF19, HADHA, RPUSD4, SLC8A3, IL27, PSMD9, ITGAL, RPS19, MTMR14, CNNM4, BGN, KCNN3, PPARG, ETHE1, SPAM1, COPG2, TGFB3, PIK3R1, PTPN22, CD180, BNIP3, CD96, EIF2S3, NBR1, FOXJ1, WIPF1, RAD50, P2RY1, AGTR2, BTBD1, UBE2A, CAPZA2, CRKL, DICER1, TNXB, SRD5A1, ST8SIA1, NIPBL, SLC9A6, SCD5, HDAC4, DHX30, RPL29, ATP13A2, GRIA2, CBL, IL21, ITGA6, CAT, POU3F2, GIT1, FREM2, BSND, NTN1, GCG, GATM, FANCG, HOXA1, KCNA1, GNPTAB, RELB, NDUFB3, USP53, KPNA4, NCDN, CLEC4G, NEK8, NPR2, TLR3, OPRM1, IKBKG, PI16, BBS7, CCL19, DOCK9, NFE2L2, APOBEC3B, NCSTN, KRTAP4-3, STARD5, CRB1, TTN, SERPINB8, HMGCR, FOS, FGF3, UVRAG, MYH10, PSMB8, NUP205, SULF1, APAF1, IL23A, S100A8, INSIG1, TREML1, SYCE1, IL2RG, FBN1, PPP1R1B, RYK, GABARAPL1, SLC17A7, ISG20, SAMSN1, UPF3B, CLCN4, KDELR2, PLD3, RXRA, SLC25A24, LEP, FCN2, WDR4, PEX3, SLAMF8, GTF2H5, PTPRC, SRF, PKP2, RICTOR, HCFC1, RPS27, GATA4, PACSIN3, PEX12, MDM4, NOS1, TERT, CHD7, HMGCS1, FRG1, HDAC2, ATP6V1E1, NSF, PUS1, CPEB3, FAH, CDC25B, PEF1, RND1, TSNARE1, UBE2V2, KIF5B, NDUFS1, LAT, WDR19, CENPE, ERCC1, CCND2, MUC2, BCL2, TLR1, PYGL, LEFTY2, SATB2, PSMD10, EML4, PSMD5, CRTAM, SLAMF1, GTPBP3, SKIL, MARK2, CLEC4D, SMPD3, IRF6, ROM1, DOCK8, SLC28A1, WNT16, RERE, RYR3, SLC25A1, AKR1C3, RASA1, PLA2G7, ACRBP, IL15RA, BTK, PPP1R14B, PLA2G10, MYH7, CTSK, MBD3, SPOCK2, HERC2, TACC1, CNNM2, FZD2, IPO4, TYRO3, GSTM2, CDC14A, TNFAIP3, TRIM37, LBR, MMP25, IDUA, PFKM, SLC6A13, DMXL2, CD74, PDHB, FOLR1, GNAO1, PLEK, NTRK1, EBF3, MORC2, HADHB, STAG2, IL10, NT5E, SIRT4, RDH16, NOG, PSMA6, TGFB1, WAS, TNFRSF1A, CIC, WDR12, SKIC2, RHOT1, SLC6A7, ABCB4, SLC10A7, SUOX, PIK3CD, EIF4EBP1, TMEM59, ARG1, ASL, MRPS16, OR4C16, ASCL1, DKKL1, FANCA, MED25, GDF3, SCD, DVL1, SGCB, BMP2, VPS11, PIN1, WEE1, YY1, GTF2F2, ESR2, CCDC47, FGA, FBXW11, SIM1, ZSWIM6, KCNK17, BBS9, SIX4, PPP1R9A, SLC22A13, ALG13, P2RY10, SMARCA4, ZP3, GSN, MBTD1, IKBKB, ECHS1, CALB1, IGF1R, CRBN, SMAD4, RTEL1, KRT33A, STXBP2, SLC5A6, SMAD7, SMARCD2, TJAP1, GTF2E2, TOX, CHRAC1, RPS27L, BIRC5, ATAD3A, KIT, L1CAM, DYNC2H1, B2M, CCDC40, COL18A1, TUBGCP2, FMOD, PTEN, RHBDF2, ENPP4, EIF4G1, EIF2AK3, UPP1, KRTAP5-9, NODAL, RXRG, SUCLG1, MYH11, TMEM126B, OR52I1, PTPRE, SOD2, SAA1, SNX22, FBLN1, HLA-DQB2, OR2T29, ANTXR2, PEX1, FXYD1, CHMP4C, NFKB1, EPHB1, RARG, CYP27A1, SRI, LRBA, PPP1R13B, CASK, SLC39A8, IQCE, RHOB, DHX37, LARS2, SIL1, RUNX1T1, CHST3, FARS2, RPL11, HPR, CEACAM1, MTM1, MPV17, PPOX, PDHA1, PEX13, XRCC4, MTHFD1, COQ2, RBPJ, REPS2, POR, PSMD1, NNAT, RBBP8, MCM3AP, IARS2, P4HB, CD177, STAT1, SFXN3, BOK, BACE1, SLC6A4, SH3BP4, PFKFB3, MYH6, MYOD1, FKBP6, SFRP2, RBL1, POLR2D, ECE1, FAS, MTHFR, FYN, VPS72, PHKG2, HECW2, ERCC4, YTHDC1, RPL27A, GANAB, PTK2B, ENPP1, SLC1A3, RANBP2, LGALS1, ANXA1, MRPL43, MYO7A, PLS1, CD19, ITGB1BP1, RFWD3, NDUFAF1, DLGAP4, HAVCR2, CRLF1, SRGAP2, RPS13, PPP3CA, HRAS, CDK5R1, AQP1, RARB, NGLY1, PIK3CA, PF4V1, MNS1, LAMB3, ANGPT1, LYN, IFT20, PEX11B, PPM1A, PDK4, CA2, GK, BRCA1, USP10, INPP5D, SLC39A13, ADIPOQ, ABCC6, FER, SHH, LFNG, LRP5, KIF4A, RPGRIP1, INPP5A, SAMD4A, RAB18, DYNC1H1, USP13, PLCG1, GRPR, AGL, SPAG9, SLC4A7, NAIP, UGCG, UGDH, YWHAB, EXT1, AP1B1, MBTPS2, PPARA, FBXO31, BRIP1, ERCC2, RTKN, JAK2, MTFMT, PLAU, GOT2, PCOLCE, PFKFB4, CDC26, POMT2, GRHPR, ATG5, HMGB1, LUZP1, NSUN2, HUWE1, EPHA3, SPHK2, AAAS, REEP6, RGR, PRDM5, APOC1, ALDH1A2, LRRC56, FIP1L1, VPS28, LARP7, JAK3, TXNDC8, HSPG2, NUP88, USP7, CHRM3, TRAK2, MKRN3, ESR1, SRP72, KEL, PTK2, SLC22A5, RWDD3, RHOG, USP49, C4A, PSMD4, SERPINE1, CACNA1D, TCIRG1, EVC2, NTNG1, PRKCD, BMAL1, PLCB1, TRIM68, TSLIG3B, ITPR2, CD1A, C3, ALDH5A1, SIPA1L3, SEMA7A, FASLG, STK4, VAX2, TMSB4X, SH3TC2, TMOD1, TGDS, JUP, MYH9, MRPL51, TAL1, OCRL, DPH1, ARFGAP3, HGD, MT2A, DISC1, AIP, ALKBH8, CCNK, PPARD, NUB1, KCTD9, RTN4R, NKX2-8, COL6A3, ACSL4, ABCA6, HMGCL, DCLRE1C, HSP90B1, COP1, PTPN1, MADD, MEGF8, ABLIM3, ACVR1B, TGIF1, LAMP2, BRPF1, QKI, PPM1F, TIAM1, CXCL10, PKIA, KLF13, EGFR, CAMK2D, KCNQ1, PIK3CB, ATXN3, FANCB, EZH2, ZDHHC21, SIRT3, KIF5C, PSEN1, RAC1, ASNS, RARA, SENP5, MFAP5, ZBTB7B, IFT57, REST, CDH26, PICALM, ROCK2, KCNAB2, TCF20, FGF20, NR0B1, NTF3, IK, TBC1D9, PROK2, ANKRD17, RAB11A, LAS1L, COMT, HOXA5, ATP8A2, MGAM, NIN, EP300, PURA, TWIST2, GPAA1, PREX1, HK1, TREM2, GNRH1, REXO2, PDGFRB, DHRS3, PSMA2, SH2D5, PAK1, CYBB, MECP2, NCK2, UCN, RAD51C, EDF1, CD274, CBX8, VANGL2, MAGEL2, FABP4, SMAD6, ADNP, PSME2, NDUFS2, NF2
